Paper: PMC11229512 (part 1 of 3)
Source: Rummagene, which extracts columns of genes from supplementary tables. Genes are given as human symbols even where the study used another organism, and not in the table's order.

Column: 41467_2024_50011_MOESM1_ESM.pdf-6-TaqMan_probe_Assay_ID
Genes (8): ACTB, MT-ATP6, MT-ND1, MT-ND2, MT-ND3, MT-ND4, MT-ND5, MT-ND6

Column: 41467_2024_50011_MOESM4_ESM.xlsx-IP_enrichment-Gene_name; 41467_2024_50011_MOESM4_ESM.xlsx-LFQ_intensities-Gene_names_primary
Genes (1018): ABCB7, ABCF1, ABLIM1, ACAA2, ACAD9, ACADM, ACADVL, ACAP2, ACAT1, ACO2, ACOT9, ACSL3, ACSL4, ACSM3, ACTC1, ACTG1, ACTN4, ACTR1A, AFDN, AFG3L2, AGK, AHNAK, AIFM1, AIMP1, AIMP2, AK2, AKAP1, AKR7A2, AKT2, ALDH18A1, ALDH2, ALDH5A1, ALDOA, ANKFY1, ANXA2, AP3D1, APOBEC3C, ARHGAP21, ARHGEF2, ARRDC1, ASPH, ATAD1, ATAD3A, ATAD3B, ATP1A1, ATP1B3, ATP2A2, ATP5F1A, ATP5F1B, ATP5F1C, ATP5F1D, ATP5F1E, ATP5IF1, ATP5ME, ATP5MF-PTCD1, ATP5MG, ATP5MJ, ATP5MK, ATP5PB, ATP5PD, ATP5PF, ATP5PO, ATXN2L, AURKAIP1, BANF1, BASP1, BCAP31, BCAS2, BCKDHA, BCLAF1, BMS1, BOLA3, BOP1, BRIX1, BSG, BTF3, BYSL, C1orf35, C8orf33, CAD, CALD1, CALM1, CALR, CALU, CAMSAP3, CANX, CAP1, CAPRIN1, CAPZA1, CAPZB, CAVIN1, CBR1, CCDC124, CCDC137, CCDC51, CCDC88A, CCDC88C, CCT2, CCT3, CCT4, CCT5, CCT6A, CCT7, CCT8, CD2AP, CDC42BPA, CDC5L, CFL1, CHCHD1, CHCHD2, CHCHD3, CHCHD4, CHD4, CHLSN, CIRBP, CISD3, CKAP4, CKAP5, CLASP2, CLNS1A, CLPB, CLPP, CLPX, CLTA, CLTB, CLTC, CMC2, CMSS1, CNP, COA3, COA4, COA6, COA7, COL14A1, COLGALT1, COPRS, COQ8A, COQ8B, CORO1C, COX4I1, COX5A, COX5B, COX6A1, COX6B1, COX6C, COX7A2, COX7C, COXFA4, CPNE8, CPOX, CPT2, CPVL, CS, CTTN, CYB5R3, CYC1, CYFIP1, DAP3, DARS1, DARS2, DBT, DCTN1, DCTN2, DCTN4, DCXR, DDOST, DDX1, DDX17, DDX18, DDX21, DDX24, DDX27, DDX28, DDX3X, DDX5, DDX55, DEK, DHPS, DHX15, DHX29, DHX30, DHX36, DHX57, DHX9, DIABLO, DIMT1, DKC1, DLAT, DLD, DLST, DNAJA2, DNAJA3, DNAJB11, DNAJC10, DNAJC19, DNAJC9, DYNC1H1, DYNC1I2, DYNLRB1, EBNA1BP2, ECH1, ECHS1, ECI1, ECI2, ECSIT, EEA1, EEF1A1, EEF1B2, EEF1D, EEF1E1, EEF1G, EEF2, EIF2D, EIF2S1, EIF2S3, EIF3A, EIF3B, EIF3C, EIF3D, EIF3E, EIF3F, EIF3G, EIF3H, EIF3I, EIF3K, EIF3L, EIF3M, EIF4A1, EIF4A3, EIF4B, EIF4E, EIF4G1, EIF5A, EIF5B, EIF6, ELAC2, ELAVL1, ENAH, ENO1, EPB41, EPB41L2, EPB41L3, EPB41L5, EPRS1, ERAL1, ERH, ETFA, ETFB, ETFDH, EXOSC1, EXOSC10, EXOSC2, EXOSC3, EXOSC4, EXOSC5, EXOSC6, EXOSC7, EXOSC8, EXOSC9, EZR, FAHD2A, FAM120A, FAM162A, FARP1, FARS2, FARSA, FARSB, FASTKD2, FAU, FBL, FBRSL1, FECH, FKBP8, FLNA, FLNB, FMR1, FRMD6, FRYL, FUBP3, FUS, FXR2, G3BP1, G3BP2, GADD45GIP1, GANAB, GAPDH, GAR1, GATAD2A, GATAD2B, GBA1, GDI2, GFER, GLA, GLB1, GLG1, GLS, GLUD1, GLYR1, GNB1, GNL3, GOLGA3, GOT2, GPD2, GPX1, GRPEL1, GRPEL2, GRSF1, GRWD1, GTPBP10, GTPBP4, GTPBP6, GTPBP8, H1-0, H1-10, H1-2, H1-3, H1-4, H2AZ1, H2BC11, H2BC12L, H3-7, HADH, HADHA, HADHB, HAGH, HARS2, HAT1, HAX1, HDAC1, HDAC2, HDHD5, HDLBP, HEXA, HEXB, HIGD2A, HK1, HLA-B, HMGB1, HNRNPA0, HNRNPA1, HNRNPA2B1, HNRNPA3, HNRNPAB, HNRNPC, HNRNPD, HNRNPDL, HNRNPF, HNRNPH1, HNRNPH3, HNRNPK, HNRNPL, HNRNPM, HNRNPR, HNRNPU, HNRNPUL1, HOMER1, HOMER2, HP1BP3, HPSE, HSD17B10, HSP90AA1, HSP90AB1, HSP90B1, HSPA1A, HSPA5, HSPA6, HSPA8, HSPA9, HSPD1, HSPE1, HYCC1, IARS1, IARS2, IBA57, IDH2, IGF2BP1, IGF2BP2, IGF2BP3, ILF2, ILF3, IMMT, IQGAP1, IQGAP2, IRS4, ITGB1, IVNS1ABP, JAK1, KARS1, KDM6A, KGD4, KIF11, KIF2A, KNOP1, KPNA2, KPNB1, LACTB, LAMB1, LARP1, LARP4, LETM1, LGALS3, LGALS3BP, LIN28B, LIN7C, LMAN1, LMO7, LONP1, LRPAP1, LRPPRC, LRRC59, LSM1, LSM14A, LSM3, LTBP1, LTV1, LYAR, MALSU1, MAP1B, MAP3K7, MAP4K4, MARCKS, MARK3, MATR3, MBD3, MCAT, MCCC2, MDH2, MDK, ME2, METTL15, METTL17, MGA, MGME1, MICOS13, MICU1, MICU2, MIEF1, MOB2, MOV10, MPHOSPH6, MRM1, MRM2, MRM3, MRPL1, MRPL10, MRPL11, MRPL12, MRPL13, MRPL14, MRPL15, MRPL16, MRPL17, MRPL18, MRPL19, MRPL2, MRPL20, MRPL21, MRPL22, MRPL23, MRPL24, MRPL27, MRPL28, MRPL3, MRPL30, MRPL32, MRPL33, MRPL34, MRPL35, MRPL36, MRPL37, MRPL38, MRPL39, MRPL4, MRPL40, MRPL41, MRPL42, MRPL43, MRPL44, MRPL45, MRPL46, MRPL47, MRPL48, MRPL49, MRPL50, MRPL51, MRPL52, MRPL53, MRPL54, MRPL55, MRPL57, MRPL58, MRPL9, MRPS10, MRPS11, MRPS12, MRPS14, MRPS15, MRPS16, MRPS17, MRPS18A, MRPS18B, MRPS18C, MRPS2, MRPS21, MRPS22, MRPS23, MRPS24, MRPS25, MRPS26, MRPS27, MRPS28, MRPS30, MRPS31, MRPS33, MRPS34, MRPS35, MRPS5, MRPS6, MRPS7, MRPS9, MRTO4, MSRB2, MT-ATP8, MT-CO2, MTA1, MTA2, MTA3, MTCH2, MTDH, MTERF1, MTERF2, MTERF3, MTHFD1L, MTHFD2, MTIF2, MTIF3, MTMR1, MTPAP, MTRES1, MTREX, MYBBP1A, MYCBP, MYEF2, MYH10, MYH9, MYL12A, MYL3, MYL6, NACA, NADK2, NAP1L1, NCBP1, NDUFA10, NDUFA12, NDUFA13, NDUFA2, NDUFA5, NDUFA8, NDUFA9, NDUFAF1, NDUFAF2, NDUFAF3, NDUFAF4, NDUFAF7, NDUFB10, NDUFB4, NDUFB9, NDUFS1, NDUFS2, NDUFS3, NDUFS4, NDUFS5, NDUFS6, NDUFS7, NDUFS8, NDUFV1, NDUFV2, NEMF, NF2, NGRN, NHERF2, NIP7, NIPSNAP1, NIPSNAP2, NME2, NME4, NNT, NOA1, NOB1, NOLC1, NONO, NOP2, NOP56, NOP58, NPC1, NPM1, NSF, NSUN2, NSUN4, NT5C2, NT5DC2, NTPCR, NUCLEOLIN, NUDT19, NUDT21, NUMB, NUP210, NXF1, OAT, OBI1, OCIAD1, OCLN, OGDH, OLA1, OPA1, OTUD4, OXA1L, P4HB, PA2G4, PABPC1, PABPC4, PABPN1, PACSIN3, PAICS, PAK1IP1, PARK7, PARP1, PCBP2, PCMT1, PDGFA, PDHA1, PDHB, PDHX, PDIA3, PDIA4, PDIA6, PDK3, PES1, PFKFB3, PFKP, PGAM5, PGRMC1, PHB1, PHB2, PHGDH, PI4KA, PIP5K1A, PKM, PLBD2, PLD3, PLOD1, PLOD3, PMPCA, PMPCB, PNO1, PNPT1, POGLUT3, POLDIP2, POLRMT, PPA2, PPIA, PPIF, PPM1A, PPM1B, PPP1CA, PPP2CA, PPP2R1A, PPT1, PRDX1, PRDX2, PRDX3, PRDX4, PRDX6, PRKACA, PRKAR2A, PRKCSH, PRKRA, PRMT5, PRORP, PRPF19, PRPF31, PRPS1, PSAP, PSMD11, PSMD12, PSMD14, PSMD7, PTBP1, PTCD3, PTGES2, PTRH1, PTRH2, PURA, PURB, PUS1, PUSL1, PWP1, PYCR1, PYCR2, RAB11A, RAB1A, RAB2A, RAB5C, RAB7A, RACK1, RAE1, RALY, RAN, RANBP2, RAP1A, RARS1, RBBP4, RBBP7, RBFA, RBM10, RBM14, RBM28, RBM34, RBM42, RBM8A, RBMX, RCC1L, RCC2, RCL1, RCN1, RCN2, RDX, REXO4, RFLNB, RHOA, RHOT2, RIOK1, RNPS1, RO60, ROCK1, RPL10, RPL10A, RPL11, RPL12, RPL13, RPL13A, RPL14, RPL15, RPL17, RPL18, RPL18A, RPL19, RPL21, RPL22, RPL23, RPL23A, RPL24, RPL26, RPL26L1, RPL27, RPL27A, RPL28, RPL29, RPL3, RPL30, RPL31, RPL32, RPL34, RPL35, RPL35A, RPL36, RPL36A, RPL37A, RPL38, RPL39, RPL4, RPL5, RPL6, RPL7, RPL7A, RPL7L1, RPL8, RPLP0, RPLP1, RPLP2, RPN1, RPS10, RPS11, RPS12, RPS13, RPS14, RPS15, RPS15A, RPS16, RPS17, RPS18, RPS19, RPS2, RPS20, RPS21, RPS23, RPS24, RPS25, RPS26, RPS27, RPS27A, RPS27L, RPS28, RPS29, RPS3, RPS3A, RPS4X, RPS5, RPS6, RPS7, RPS8, RPS9, RPSA, RPUSD3, RPUSD4, RRBP1, RRP15, RSL1D1, RTCB, RTN4IP1, RTRAF, RUVBL1, RUVBL2, SAP18, SARS2, SBF1, SCO1, SCO2, SDF2, SDF2L1, SDF4, SDHA, SDHB, SEH1L, SERBP1, SERPINH1, SF3B2, SF3B3, SF3B5, SFPQ, SFXN1, SFXN4, SGPL1, SHMT2, SLAIN2, SLC1A5, SLC25A1, SLC25A11, SLC25A12, SLC25A13, SLC25A24, SLC25A3, SLC25A5, SLC25A6, SLC3A2, SLIRP, SLIT2, SMU1, SNAP29, SND1, SNRNP70, SNRPA, SNRPA1, SNRPB, SNRPC, SNRPD1, SNRPD2, SNRPD3, SNRPE, SNRPF, SNU13, SPATS2, SPATS2L, SPIN1, SPINDOC, SPTAN1, SPTBN1, SPTBN2, SRP14, SRP72, SRP9, SRPK1, SRPK2, SRRM1, SRRM2, SRSF1, SRSF2, SRSF3, SRSF5, SRSF6, SRSF7, SRSF9, SSB, SSBP1, SSRP1, STAU1, STAU2, STK38, STK38L, STOML2, STRAP, STX7, SUB1, SUPT16H, SUPV3L1, SYNCRIP, TAB1, TAB2, TAB3, TARS2, TATDN3, TBC1D10B, TBL2, TCOF1, TCP1, TECR, TEFM, TFAM, TFB1M, TFB2M, THRAP3, TIMCC, TIMM10, TIMM10B, TIMM13, TIMM21, TIMM44, TIMM50, TIMM8A, TIMM8B, TIMM9, TJP1, TMA16, TMEM94, TMOD3, TMPO, TNIK, TOMM22, TOMM40, TOMM5, TOMM7, TOMM70, TOP1, TOP1MT, TOP2A, TPI1, TPM3, TPP1, TPP2, TRA2B, TRAP1, TRIM28, TRMT1, TRMT10C, TRMT1L, TRUB2, TSR1, TTC19, TTC7B, TUBA1B, TUBB, TUBB4B, TUBB8, TUFM, TWNK, TXN, TXN2, TXNDC12, TXNDC5, U2AF1, U2AF2, UBTF, UPF1, UPF3B, UQCC2, UQCC6, UQCR10, UQCRB, UQCRC1, UQCRC2, UQCRFS1, UQCRH, UQCRQ, USP10, USP15, VAPB, VARS1, VARS2, VAT1, VCP, VDAC1, VDAC2, VDAC3, VIM, VWA8, WARS1, WDR1, WDR5, WDR77, XRCC5, XRCC6, XRN2, YARS2, YBEY, YBX1, YBX3, YME1L1, YTHDC2, YTHDF2, YWHAB, YWHAE, YWHAH, YWHAQ, YWHAZ, ZC3HAV1, ZCCHC3, ZFR, ZYX

Column: 41467_2024_50011_MOESM5_ESM.xlsx-BioID-Gene_name
Genes (1239): A2M, AARS2, AASS, ABCB10, ABCB7, ABCC1, ABHD10, ABHD18, ACAA2, ACACA, ACACB, ACAD10, ACAD9, ACADM, ACADSB, ACADVL, ACAT1, ACBD5, ACO2, ACOT1, ACOT13, ACOT9, ACOX2, ACSF3, ACSL1, ACSL4, ACSS1, ACTA2, ACTB, ADD1, ADD2, ADD3, ADNP, AFDN, AFG3L2, AGK, AGPAT5, AGTPBP1, AHCTF1, AHNAK, AIFM1, AK2, AK3, AK4, AKAP1, AKAP9, ALAS1, ALB, ALDH18A1, ALDH1B1, ALDH1L2, ALDH2, ALDH4A1, ALDH5A1, ALDH6A1, ALDH7A1, ALDH9A1, ALDOA, ALMS1, ANGEL2, ANK2, ANK3, ANKRD26, ANXA1, ANXA2, AP2M1, AP3S1, APBB1, APC, APOOL, ARG1, ARG2, ARGLU1, ARHGAP39, ARHGEF17, ARL6IP4, ARMCX2, ARVCF, ATAD1, ATAD3A, ATF6, ATG2B, ATP13A3, ATP1A1, ATP2A2, ATP2B1, ATP2C1, ATP5F1A, ATP5F1B, ATP5F1C, ATP5F1E, ATP5IF1, ATP5ME, ATP5MF, ATP5MF-PTCD1, ATP5MG, ATP5MK, ATP5PB, ATP5PD, ATP5PF, ATP5PO, ATP6V1A, ATP7A, ATPAF1, ATXN2L, AUH, AURKAIP1, AZGP1, BASP1, BAX, BAZ1B, BCAP31, BCAT2, BCKDHB, BCR, BCS1L, BHMT, BICD2, BLOC1S6, BLTP3B, BSG, C15orf40, C1orf21, C1orf35, C2CD3, C8orf82, CALD1, CALML5, CAMLG, CAMSAP1, CANX, CAPN1, CARS2, CASP14, CAT, CAV1, CBR4, CCDC127, CCDC138, CCDC14, CCDC158, CCDC8, CCDC85C, CCDC88A, CCDC88C, CCP110, CCT3, CCT4, CCT5, CCT6A, CCT7, CCT8, CD2AP, CDC42, CDC42BPA, CDC42EP1, CDK5RAP1, CDK5RAP2, CDON, CDSN, CEP128, CEP131, CEP152, CEP164, CEP170, CEP192, CEP295, CEP350, CEP41, CEP57, CFL1, CGN, CHAMP1, CHCHD3, CHCHD6, CHD8, CHMP2B, CHMP4B, CISD1, CIT, CKAP2, CKAP4, CKB, CKMT1B, CLASP1, CLCC1, CLINT1, CLIP2, CLMN, CLPB, CLPP, CLPX, CLTC, CLYBL, CMC1, CMC2, CNKSR3, CNP, COA3, COA7, COL4A1, COL4A2, COQ5, COQ8A, COQ8B, CORO1C, CORO7-PAM16, COX18, COX19, COX4I1, COX5A, COX5B, COX6B1, COX6C, COX7A2, COX7A2L, COX7C, COX8A, COXFA4, CPD, CPS1, CPT2, CRAT, CRYZ, CS, CSNK1E, CSPP1, CSRP2, CSTA, CTNNA1, CTNND1, CTSD, CTTN, CUX1, CXADR, CYB5R1, CYB5R3, CYC1, CYCS, DAP3, DARS2, DBN1, DBT, DCD, DCXR, DDRGK1, DDX17, DDX21, DDX28, DDX3X, DDX46, DECR1, DEFA1, DHCR7, DHRS2, DHRS3, DHTKD1, DHX29, DHX30, DHX9, DLAT, DLD, DLST, DMAC2, DNAH17, DNAJA1, DNAJA2, DNAJA3, DNAJC11, DNAJC19, DPYSL2, DSC1, DSG1, DSG2, DSP, DST, DSTN, DTD1, DUT, DVL1, DVL2, DVL3, DYNC1H1, DZIP1, EARS2, EBNA1BP2, ECH1, ECHS1, ECI1, ECI2, ECM1, ECSIT, EDC4, EEF1A1, EEF1B2, EEF1D, EEF1G, EEF2, EHBP1, EIF3D, EIF4G1, EIF4G2, EIF4G3, ELAC2, EMD, ENAH, ENO1, ENTR1, EPB41, EPB41L2, EPB41L3, EPB41L5, EPHA2, EPHA6, EPHB2, EPHB4, EPS15L1, ERAL1, ERBIN, ERVK3-1, ESYT1, ESYT2, ETFA, ETFB, ETFDH, EXD2, EZR, FABP5, FAF2, FAM131B, FAM133B, FAM171A2, FAM3C, FARS2, FASN, FASTKD1, FASTKD2, FASTKD3, FASTKD4, FASTKD5, FAU, FBN1, FBN2, FBXW10B, FDX1, FDXR, FECH, FERMT2, FGB, FGG, FH, FHL1, FKBP8, FLG, FLG2, FLNA, FLOT1, FLOT2, FLVCR1, FMC1, FN1, FOXRED1, FPGS, FTSJ3, FUNDC2, FXR2, G3BP1, GADD45GIP1, GALNT2, GANAB, GAPDH, GATAD2B, GATB, GATC, GBA2, GCDH, GDAP1, GFM1, GFM2, GHITM, GIT1, GK, GLDC, GLG1, GLOD4, GLS, GLUD1, GNAI3, GNB1, GNB2, GNB4, GNG12, GNL2, GOLGA2, GOLGA5, GOLGB1, GOPC, GOT2, GPD2, GPT2, GRPEL1, GRPEL2, GRSF1, GSTK1, GTPBP10, GTPBP3, GTPBP6, GTPBP8, GUF1, GUK1, H1-0, H1-2, H1-3, H1-4, H2BC12, H3-3B, H4C1, HACD3, HADH, HADHA, HADHB, HAGH, HAL, HARS2, HAS1, HAUS6, HAX1, HBA2, HBB, HCFC1, HCK, HDAC2, HDHD5, HDLBP, HECTD1, HIBCH, HINT2, HK1, HLA-C, HLCS, HNRNPA1, HNRNPA2B1, HNRNPA3, HNRNPC, HNRNPD, HNRNPK, HNRNPM, HNRNPU, HRNR, HSD17B10, HSD17B4, HSD17B8, HSDL1, HSDL2, HSP90AA1, HSP90AB1, HSP90B1, HSPA1B, HSPA5, HSPA8, HSPA9, HSPB1, HSPD1, HSPE1, HSPG2, IARS2, IBA57, IDH2, IDH3A, IDH3B, IDH3G, IGF1R, IGF2BP1, IGF2BP2, IGF2R, ILF3, IMMT, IRS4, ISCA1, IST1, ITGA4, ITGB1, ITPR2, ITPRID2, IVD, JCAD, JUP, KARS1, KCNB2, KCNQ5, KGD4, KIAA0319L, KIAA0753, KIAA1191, KIAA1217, KIAA1549, KIAA1671, KIF13A, KIF14, KIF23, KIF26B, KIRREL1, KLK7, KNL1, KPLCE, KPNB1, KPRP, KRI1, KRT1, KRT10, KRT13, KRT14, KRT16, KRT17, KRT18, KRT2, KRT23, KRT4, KRT5, KRT6A, KRT6B, KRT71, KRT77, KRT78, KRT8, KRT80, KRT86, KRT9, KTN1, KYAT3, L2HGDH, L3MBTL3, LACRT, LAMTOR1, LAP3, LARP1, LARS2, LBR, LCN1, LDHA, LDHB, LETM1, LETM2, LGALS7, LIMA1, LIMD1, LIN54, LIN7C, LLGL1, LMAN1, LMNA, LMNB1, LNPEP, LOC102724023, LONP1, LPP, LRCH2, LRPPRC, LRRC59, LRRC7, LRRIQ1, LSR, LTV1, LUC7L, LUC7L2, LUC7L3, LUZP1, LYPLAL1, LYRM4, LYRM7, LYSMD3, LYZ, LZTS2, MACF1, MACO1, MACROD1, MAOA, MAP1B, MAP2, MAP4, MAP4K4, MAP7, MAP7D3, MARCKS, MARCKSL1, MARS2, MATR3, MAVS, MCCC1, MCCC2, MCL1, MDC1, MDH2, ME2, MEGF8, METTL15, METTL17, MFF, MGA, MGME1, MGST2, MIA3, MICU1, MICU2, MIEF1, MIF, MIGA1, MIPEP, MKI67, MMAB, MMUT, MPC2, MPDZ, MRE11, MRM2, MRM3, MRPL1, MRPL10, MRPL11, MRPL12, MRPL13, MRPL14, MRPL15, MRPL16, MRPL18, MRPL19, MRPL2, MRPL20, MRPL21, MRPL22, MRPL23, MRPL24, MRPL27, MRPL28, MRPL3, MRPL30, MRPL32, MRPL37, MRPL38, MRPL39, MRPL40, MRPL41, MRPL42, MRPL43, MRPL44, MRPL45, MRPL46, MRPL47, MRPL48, MRPL50, MRPL53, MRPL54, MRPL55, MRPL58, MRPL9, MRPS10, MRPS11, MRPS12, MRPS15, MRPS18A, MRPS18B, MRPS2, MRPS22, MRPS23, MRPS24, MRPS25, MRPS26, MRPS27, MRPS28, MRPS30, MRPS31, MRPS33, MRPS35, MRPS5, MRPS6, MRPS7, MRPS9, MRRF, MRS2, MSN, MT-ATP8, MT-CO2, MT-ND4, MTARC2, MTCH1, MTDH, MTERF2, MTERF3, MTERF4, MTFR1, MTFR1L, MTFR2, MTG1, MTG2, MTHFD1, MTHFD1L, MTHFD2, MTIF2, MTNAP1, MTO1, MTPAP, MTR, MTRF1, MTRF1L, MTRFR, MTUS1, MTX1, MTX3, MUCL1, MYH1, MYH10, MYH4, MYH6, MYH9, MYO18A, MYO19, MYO1B, MYO1C, MYO1D, NARS2, NAT10, NCAPH, NCLN, NDUFA10, NDUFA12, NDUFA13, NDUFA2, NDUFA5, NDUFA6, NDUFA7, NDUFA8, NDUFA9, NDUFAF1, NDUFAF2, NDUFAF3, NDUFAF4, NDUFAF5, NDUFAF7, NDUFB10, NDUFB11, NDUFB3, NDUFB4, NDUFB5, NDUFB6, NDUFB7, NDUFB8, NDUFB9, NDUFS1, NDUFS2, NDUFS3, NDUFS4, NDUFS6, NDUFS7, NDUFS8, NDUFV1, NDUFV2, NDUFV3, NECTIN2, NFS1, NGRN, NID1, NIN, NIPSNAP1, NIPSNAP2, NKAP, NLRX1, NME2, NME4, NNT, NOA1, NOL6, NOLC1, NONO, NOP2, NOTCH2, NPM1, NSUN2, NSUN4, NT5DC2, NT5DC3, NUCLEOLIN, NUDC, NUDT19, NUDT8, NUFIP2, NUMA1, NUMB, NUP153, NUP214, NUP42, NUP88, OAT, OBI1, OCIAD1, OCIAD2, OCLN, ODF2, OFD1, OGDH, OPA1, OXA1L, OXCT1, OXNAD1, PA2G4, PAICS, PALLD, PALM2AKAP2, PARD3, PARD3B, PARP1, PATJ, PC, PCBP1, PCBP2, PCCA, PCCB, PCK2, PCM1, PCMT1, PCNT, PCNX1, PDE12, PDF, PDHA1, PDHB, PDHX, PDIA3, PDIA4, PDIA6, PDK1, PDK2, PDK3, PDK4, PDPR, PDSS2, PEBP1, PGAM5, PGAP2, PGS1, PHACTR4, PHB1, PHB2, PHGDH, PHYH, PICALM, PITRM1, PKHD1, PKM, PKN2, PKP1, PKP2, PKP4, PLD3, PLEC, PLEKHA5, PLEKHA7, PLG, PLGRKT, PLP2, PMPCA, PMPCB, PNPLA8, PNPT1, POC1B, POC5, POF1B, POLDIP2, POLG, POLRMT, POM121C, PPA1, PPA2, PPIA, PPIB, PPIF, PPOX, PPP1CC, PPP1R13B, PPP1R15B, PPTC7, PRDX1, PRDX2, PRDX3, PRDX5, PREPL, PRKAR2A, PRKDC, PRORP, PRP4K, PRR11, PRRC2A, PRRC2B, PRRC2C, PRSS1, PRSS3, PSEN1, PSMB5, PSMB6, PSMC2, PSPC1, PTCD2, PTCD3, PTGR3, PTK7, PTPMT1, PTPN1, PTPN13, PTPN14, PTRH2, PUS1, PYCR1, PYCR2, QRSL1, RAB10, RAB11A, RAB11FIP1, RAB21, RAB23, RAB5B, RAB5C, RAB6A, RAB7A, RAB8A, RAC3, RACGAP1, RAI14, RAN, RANBP1, RANBP2, RAP1A, RARS2, RASAL2, RBFA, RBM27, RBM39, RBMX, RBSN, RCC1L, RCC2, RDH14, RHOC, RHOT1, RHOT2, RICTOR, RIF1, RMDN3, RNF10, RNF19B, ROR2, RP9, RPA2, RPA4, RPL10, RPL11, RPL13, RPL14, RPL15, RPL18, RPL19, RPL23, RPL23A, RPL29, RPL3, RPL31, RPL34, RPL36A, RPL4, RPL6, RPL7, RPL7A, RPL8, RPL9, RPLP0, RPN1, RPS14, RPS15A, RPS16, RPS18, RPS2, RPS23, RPS27L, RPS28, RPS3, RPS6, RPS8, RPUSD3, RRBP1, RRP1B, RSRC2, RTN4IP1, RUFY3, RUVBL1, RUVBL2, S100A8, S100A9, SACK1B, SACM1L, SAMM50, SANBR, SARS2, SART1, SBSN, SCAMP1, SCAMP3, SCARB1, SCCPDH, SCGB1D1, SCGB2A1, SCO1, SCO2, SCRIB, SDE2, SDHA, SDHB, SDK2, SEC16A, SEC22B, SEC61A2, SEC61B, SEC63, SERBP1, SERPINB12, SERPINB4, SERPINF2, SF3B1, SF3B3, SFN, SFPQ, SFXN1, SH3GLB2, SHB, SHMT2, SHROOM4, SIPA1L1, SIPA1L3, SLC12A2, SLC12A7, SLC19A1, SLC1A5, SLC25A1, SLC25A10, SLC25A11, SLC25A12, SLC25A13, SLC25A21, SLC25A24, SLC25A3, SLC25A4, SLC25A5, SLC25A6, SLC30A1, SLC30A9, SLC35A4, SLC38A1, SLC3A2, SLC4A2, SLC4A7, SLCO4A1, SLIRP, SMC2, SMCHD1, SNAP23, SNAP29, SND1, SNW1, SNX3, SON, SORBS1, SORBS2, SPART, SPG7, SPICE1, SPIRE1, SPRR1B, SPRR2E, SPRYD4, SPTAN1, SPTBN1, SPTBN2, SQOR, SREK1IP1, SRRM1, SRRM2, SRSF2, SRSF3, SRSF4, SSBP1, SSR4, SSX2IP, STAU2, STEAP3, STEEP1, STIM1, STMN1, STOM, STOML2, STRADB, STRN, STRN3, STX5, STX7, SUB1, SUCLA2, SUCLG1, SUCLG2, SUGT1, SUMF2, SUMO3, SUPV3L1, SURF1, TACO1, TAF9, TAGLN2, TANC1, TARS2, TBC1D31, TCOF1, TDRKH, TEFM, TEX264, TFAM, TFB1M, TFB2M, TGM1, TGM3, THNSL1, TIMCC, TIMM13, TIMM17B, TIMM21, TIMM23, TIMM29, TIMM44, TIMM50, TIMM8B, TJP1, TJP2, TLN1, TM9SF2, TMED10, TMEM11, TMEM263, TMEM70, TMF1, TMLHE, TMPO, TMX1, TOMM20, TOMM22, TOMM40, TOMM5, TOMM70, TOP1MT, TOP2A, TOP3A, TP53, TP53BP2, TPD52L2, TPI1, TPX2, TRA2B, TRABD, TRAK1, TRAP1, TRMT1, TRMT10C, TRMT11, TRMT112, TRMT2B, TRMT61B, TRMU, TRPM4, TRUB1, TSFM, TST, TTF2, TUBA1B, TUBB, TUFM, TWNK, TXN, TXNDC5, TXNRD2, U2SURP, UBAP2L, UBB, UBTF, UBXN4, UQCC2, UQCRB, UQCRC1, UQCRC2, UQCRFS1, UQCRQ, USP30, USP54, UTRN, VANGL1, VAPA, VAPB, VARS2, VASP, VAT1, VCL, VCP, VDAC1, VDAC2, VDAC3, VEZT, VIM, VPS13A, VPS13C, VPS13D, VPS51, VTI1B, VWA8, WARS2, WASHC2A, WASHC5, WDCP, WDR20, WDR70, WNK1, XRN1, YARS2, YES1, YIPF3, YME1L1, YWHAG, YWHAZ, ZBED1, ZC3HAV1, ZCCHC17, ZNF250, ZNF703, ZSWIM4, ZSWIM8, ZYX, ZZEF1

Column: 41467_2024_50011_MOESM5_ESM.xlsx-LFQ_intensities-Gene_name
Genes (1242): A2M, AARS2, AASS, ABCB10, ABCB7, ABCC1, ABHD10, ABHD18, ACAA2, ACACA, ACACB, ACAD10, ACAD9, ACADM, ACADSB, ACADVL, ACAT1, ACBD5, ACO2, ACOT1, ACOT13, ACOT9, ACOX2, ACSF3, ACSL1, ACSL4, ACSS1, ACTA2, ACTB, ADD1, ADD2, ADD3, ADNP, AFDN, AFG3L2, AGK, AGPAT5, AGTPBP1, AHCTF1, AHNAK, AIFM1, AK2, AK3, AK4, AKAP1, AKAP9, ALAS1, ALB, ALDH18A1, ALDH1B1, ALDH1L2, ALDH2, ALDH4A1, ALDH5A1, ALDH6A1, ALDH7A1, ALDH9A1, ALDOA, ALMS1, ANGEL2, ANK2, ANK3, ANKRD26, ANXA1, ANXA2, AP2M1, AP3S1, APBB1, APC, APOOL, ARG1, ARG2, ARGLU1, ARHGAP39, ARHGEF17, ARL6IP4, ARMCX2, ARVCF, ATAD1, ATAD3A, ATF6, ATG2B, ATP13A3, ATP1A1, ATP2A2, ATP2B1, ATP2C1, ATP5F1A, ATP5F1B, ATP5F1C, ATP5F1E, ATP5IF1, ATP5ME, ATP5MF, ATP5MF-PTCD1, ATP5MG, ATP5MK, ATP5PB, ATP5PD, ATP5PF, ATP5PO, ATP6V1A, ATP7A, ATPAF1, ATXN2L, AUH, AURKAIP1, AZGP1, BASP1, BAX, BAZ1B, BCAP31, BCAT2, BCKDHB, BCR, BCS1L, BHMT, BICD2, BLOC1S6, BLTP3B, BSG, C15orf40, C1orf21, C1orf35, C2CD3, C8orf82, CALD1, CALML5, CAMLG, CAMSAP1, CANX, CAPN1, CARS2, CASP14, CAT, CAV1, CBR4, CCDC127, CCDC138, CCDC14, CCDC158, CCDC8, CCDC85C, CCDC88A, CCDC88C, CCP110, CCT3, CCT4, CCT5, CCT6A, CCT7, CCT8, CD2AP, CDC42, CDC42BPA, CDC42EP1, CDK5RAP1, CDK5RAP2, CDON, CDSN, CEP128, CEP131, CEP152, CEP164, CEP170, CEP192, CEP295, CEP350, CEP41, CEP57, CFL1, CGN, CHAMP1, CHCHD3, CHCHD6, CHD8, CHMP2B, CHMP4B, CISD1, CIT, CKAP2, CKAP4, CKB, CKMT1B, CLASP1, CLCC1, CLINT1, CLIP2, CLMN, CLPB, CLPP, CLPX, CLTC, CLYBL, CMC1, CMC2, CNKSR3, CNP, COA3, COA7, COL4A1, COL4A2, COQ5, COQ8A, COQ8B, CORO1C, CORO7-PAM16, COX18, COX19, COX4I1, COX5A, COX5B, COX6B1, COX6C, COX7A2, COX7A2L, COX7C, COX8A, COXFA4, CPD, CPS1, CPT2, CRAT, CRYZ, CS, CSNK1E, CSPP1, CSRP2, CSTA, CTNNA1, CTNND1, CTSD, CTTN, CUX1, CXADR, CYB5R1, CYB5R3, CYC1, CYCS, DAP3, DARS2, DBN1, DBT, DCD, DCXR, DDRGK1, DDX17, DDX21, DDX28, DDX3X, DDX46, DECR1, DEFA1, DHCR7, DHRS2, DHRS3, DHTKD1, DHX29, DHX30, DHX9, DLAT, DLD, DLST, DMAC2, DNAH17, DNAJA1, DNAJA2, DNAJA3, DNAJC11, DNAJC19, DPYSL2, DSC1, DSG1, DSG2, DSP, DST, DSTN, DTD1, DUT, DVL1, DVL2, DVL3, DYNC1H1, DZIP1, EARS2, EBNA1BP2, ECH1, ECHS1, ECI1, ECI2, ECM1, ECSIT, EDC4, EEF1A1, EEF1B2, EEF1D, EEF1G, EEF2, EHBP1, EIF3D, EIF4G1, EIF4G2, EIF4G3, ELAC2, EMD, ENAH, ENO1, ENTR1, EPB41, EPB41L2, EPB41L3, EPB41L5, EPHA2, EPHA6, EPHB2, EPHB4, EPS15L1, ERAL1, ERBIN, ERVK3-1, ESYT1, ESYT2, ETFA, ETFB, ETFDH, EXD2, EZR, FABP5, FAF2, FAM131B, FAM133B, FAM171A2, FAM3C, FARS2, FASN, FASTKD1, FASTKD2, FASTKD3, FASTKD4, FASTKD5, FAU, FBN1, FBN2, FBXW10B, FDX1, FDXR, FECH, FERMT2, FGB, FGG, FH, FHL1, FKBP8, FLG, FLG2, FLNA, FLOT1, FLOT2, FLVCR1, FMC1, FN1, FOXRED1, FPGS, FTSJ3, FUNDC2, FXR2, G3BP1, GADD45GIP1, GALNT2, GANAB, GAPDH, GATAD2B, GATB, GATC, GBA2, GCDH, GDAP1, GFM1, GFM2, GHITM, GIT1, GK, GLDC, GLG1, GLOD4, GLS, GLUD1, GNAI3, GNB1, GNB2, GNB4, GNG12, GNL2, GOLGA2, GOLGA5, GOLGB1, GOPC, GOT2, GPD2, GPT2, GRPEL1, GRPEL2, GRSF1, GSTK1, GTPBP10, GTPBP3, GTPBP6, GTPBP8, GUF1, GUK1, H1-0, H1-2, H1-3, H1-4, H2BC12, H3-3B, H4C1, HACD3, HADH, HADHA, HADHB, HAGH, HAL, HARS2, HAS1, HAUS6, HAX1, HBA2, HBB, HCFC1, HCK, HDAC2, HDHD5, HDLBP, HECTD1, HIBCH, HINT2, HK1, HLA-C, HLCS, HNRNPA1, HNRNPA2B1, HNRNPA3, HNRNPC, HNRNPD, HNRNPK, HNRNPM, HNRNPU, HRNR, HSD17B10, HSD17B4, HSD17B8, HSDL1, HSDL2, HSP90AA1, HSP90AB1, HSP90B1, HSPA1B, HSPA5, HSPA8, HSPA9, HSPB1, HSPD1, HSPE1, HSPG2, IARS2, IBA57, IDH2, IDH3A, IDH3B, IDH3G, IGF1R, IGF2BP1, IGF2BP2, IGF2R, ILF3, IMMT, IRS4, ISCA1, IST1, ITGA4, ITGB1, ITPR2, ITPRID2, IVD, JCAD, JUP, KARS1, KCNB2, KCNQ5, KGD4, KIAA0319L, KIAA0753, KIAA1191, KIAA1217, KIAA1549, KIAA1671, KIF13A, KIF14, KIF23, KIF26B, KIRREL1, KLK7, KNL1, KPLCE, KPNB1, KPRP, KRI1, KRT1, KRT10, KRT13, KRT14, KRT16, KRT17, KRT18, KRT2, KRT23, KRT4, KRT5, KRT6A, KRT6B, KRT71, KRT77, KRT78, KRT8, KRT80, KRT86, KRT9, KTN1, KYAT3, L2HGDH, L3MBTL3, LACRT, LAMTOR1, LAP3, LARP1, LARS2, LBR, LCN1, LDHA, LDHB, LETM1, LETM2, LGALS7, LIMA1, LIMD1, LIN54, LIN7C, LLGL1, LMAN1, LMNA, LMNB1, LNPEP, LOC102724023, LONP1, LPP, LRCH2, LRPPRC, LRRC59, LRRC7, LRRIQ1, LSR, LTV1, LUC7L, LUC7L2, LUC7L3, LUZP1, LYPLAL1, LYRM4, LYRM7, LYSMD3, LYZ, LZTS2, MACF1, MACO1, MACROD1, MAOA, MAP1B, MAP2, MAP4, MAP4K4, MAP7, MAP7D3, MARCKS, MARCKSL1, MARS2, MATR3, MAVS, MCCC1, MCCC2, MCL1, MDC1, MDH2, ME2, MEGF8, METTL15, METTL17, MFF, MGA, MGME1, MGST2, MIA3, MICU1, MICU2, MIEF1, MIF, MIGA1, MIPEP, MKI67, MMAB, MMUT, MPC2, MPDZ, MRE11, MRM2, MRM3, MRPL1, MRPL10, MRPL11, MRPL12, MRPL13, MRPL14, MRPL15, MRPL16, MRPL18, MRPL19, MRPL2, MRPL20, MRPL21, MRPL22, MRPL23, MRPL24, MRPL27, MRPL28, MRPL3, MRPL30, MRPL32, MRPL37, MRPL38, MRPL39, MRPL40, MRPL41, MRPL42, MRPL43, MRPL44, MRPL45, MRPL46, MRPL47, MRPL48, MRPL50, MRPL53, MRPL54, MRPL55, MRPL58, MRPL9, MRPS10, MRPS11, MRPS12, MRPS15, MRPS18A, MRPS18B, MRPS2, MRPS22, MRPS23, MRPS24, MRPS25, MRPS26, MRPS27, MRPS28, MRPS30, MRPS31, MRPS33, MRPS35, MRPS5, MRPS6, MRPS7, MRPS9, MRRF, MRS2, MSN, MT-ATP8, MT-CO2, MT-ND4, MTARC2, MTCH1, MTDH, MTERF2, MTERF3, MTERF4, MTFR1, MTFR1L, MTFR2, MTG1, MTG2, MTHFD1, MTHFD1L, MTHFD2, MTIF2, MTNAP1, MTO1, MTPAP, MTR, MTRF1, MTRF1L, MTRFR, MTUS1, MTX1, MTX3, MUCL1, MYH1, MYH10, MYH4, MYH6, MYH9, MYO18A, MYO19, MYO1B, MYO1C, MYO1D, NARS2, NAT10, NCAPH, NCLN, NDUFA10, NDUFA12, NDUFA13, NDUFA2, NDUFA5, NDUFA6, NDUFA7, NDUFA8, NDUFA9, NDUFAF1, NDUFAF2, NDUFAF3, NDUFAF4, NDUFAF5, NDUFAF7, NDUFB10, NDUFB11, NDUFB3, NDUFB4, NDUFB5, NDUFB6, NDUFB7, NDUFB8, NDUFB9, NDUFS1, NDUFS2, NDUFS3, NDUFS4, NDUFS6, NDUFS7, NDUFS8, NDUFV1, NDUFV2, NDUFV3, NECTIN2, NFS1, NGRN, NID1, NIN, NIPSNAP1, NIPSNAP2, NKAP, NLRX1, NME2, NME4, NNT, NOA1, NOL6, NOLC1, NONO, NOP2, NOTCH2, NPM1, NSUN2, NSUN4, NT5DC2, NT5DC3, NUCLEOLIN, NUDC, NUDT19, NUDT8, NUFIP2, NUMA1, NUMB, NUP153, NUP214, NUP42, NUP88, OAT, OBI1, OCIAD1, OCIAD2, OCLN, ODF2, OFD1, OGDH, OPA1, OXA1L, OXCT1, OXNAD1, PA2G4, PAICS, PALLD, PALM2AKAP2, PARD3, PARD3B, PARP1, PATJ, PC, PCBP1, PCBP2, PCCA, PCCB, PCK2, PCM1, PCMT1, PCNT, PCNX1, PDE12, PDF, PDHA1, PDHB, PDHX, PDIA3, PDIA4, PDIA6, PDK1, PDK2, PDK3, PDK4, PDPR, PDSS2, PEBP1, PGAM5, PGAP2, PGS1, PHACTR4, PHB1, PHB2, PHGDH, PHYH, PICALM, PITRM1, PKHD1, PKM, PKN2, PKP1, PKP2, PKP4, PLD3, PLEC, PLEKHA5, PLEKHA7, PLG, PLGRKT, PLP2, PMPCA, PMPCB, PNPLA8, PNPT1, POC1B, POC5, POF1B, POLDIP2, POLG, POLRMT, POM121C, PPA1, PPA2, PPIA, PPIB, PPIF, PPOX, PPP1CC, PPP1R13B, PPP1R15B, PPTC7, PRDX1, PRDX2, PRDX3, PRDX5, PREPL, PRKAR2A, PRKDC, PRORP, PRP4K, PRR11, PRRC2A, PRRC2B, PRRC2C, PRSS1, PRSS3, PSEN1, PSMB5, PSMB6, PSMC2, PSPC1, PTCD2, PTCD3, PTGR3, PTK7, PTPMT1, PTPN1, PTPN13, PTPN14, PTRH2, PUS1, PYCR1, PYCR2, QRSL1, RAB10, RAB11A, RAB11FIP1, RAB21, RAB23, RAB5B, RAB5C, RAB6A, RAB7A, RAB8A, RAC3, RACGAP1, RAI14, RAN, RANBP1, RANBP2, RAP1A, RARS2, RASAL2, RBFA, RBM27, RBM39, RBMX, RBSN, RCC1L, RCC2, RDH14, RHOC, RHOT1, RHOT2, RICTOR, RIF1, RMDN3, RNF10, RNF19B, ROR2, RP9, RPA2, RPA4, RPL10, RPL11, RPL13, RPL14, RPL15, RPL18, RPL19, RPL23, RPL23A, RPL29, RPL3, RPL31, RPL34, RPL36A, RPL4, RPL6, RPL7, RPL7A, RPL8, RPL9, RPLP0, RPN1, RPS14, RPS15A, RPS16, RPS18, RPS2, RPS23, RPS27L, RPS28, RPS3, RPS6, RPS8, RPUSD3, RRBP1, RRP1B, RSRC2, RTN4IP1, RUFY3, RUVBL1, RUVBL2, S100A8, S100A9, SACK1B, SACM1L, SAMM50, SANBR, SARS2, SART1, SBSN, SCAMP1, SCAMP3, SCARB1, SCCPDH, SCGB1D1, SCGB2A1, SCO1, SCO2, SCRIB, SDE2, SDHA, SDHB, SDK2, SEC16A, SEC22B, SEC61A2, SEC61B, SEC63, SEPTIN11, SEPTIN7, SEPTIN9, SERBP1, SERPINB12, SERPINB4, SERPINF2, SF3B1, SF3B3, SFN, SFPQ, SFXN1, SH3GLB2, SHB, SHMT2, SHROOM4, SIPA1L1, SIPA1L3, SLC12A2, SLC12A7, SLC19A1, SLC1A5, SLC25A1, SLC25A10, SLC25A11, SLC25A12, SLC25A13, SLC25A21, SLC25A24, SLC25A3, SLC25A4, SLC25A5, SLC25A6, SLC30A1, SLC30A9, SLC35A4, SLC38A1, SLC3A2, SLC4A2, SLC4A7, SLCO4A1, SLIRP, SMC2, SMCHD1, SNAP23, SNAP29, SND1, SNW1, SNX3, SON, SORBS1, SORBS2, SPART, SPG7, SPICE1, SPIRE1, SPRR1B, SPRR2E, SPRYD4, SPTAN1, SPTBN1, SPTBN2, SQOR, SREK1IP1, SRRM1, SRRM2, SRSF2, SRSF3, SRSF4, SSBP1, SSR4, SSX2IP, STAU2, STEAP3, STEEP1, STIM1, STMN1, STOM, STOML2, STRADB, STRN, STRN3, STX5, STX7, SUB1, SUCLA2, SUCLG1, SUCLG2, SUGT1, SUMF2, SUMO3, SUPV3L1, SURF1, TACO1, TAF9, TAGLN2, TANC1, TARS2, TBC1D31, TCOF1, TDRKH, TEFM, TEX264, TFAM, TFB1M, TFB2M, TGM1, TGM3, THNSL1, TIMCC, TIMM13, TIMM17B, TIMM21, TIMM23, TIMM29, TIMM44, TIMM50, TIMM8B, TJP1, TJP2, TLN1, TM9SF2, TMED10, TMEM11, TMEM263, TMEM70, TMF1, TMLHE, TMPO, TMX1, TOMM20, TOMM22, TOMM40, TOMM5, TOMM70, TOP1MT, TOP2A, TOP3A, TP53, TP53BP2, TPD52L2, TPI1, TPX2, TRA2B, TRABD, TRAK1, TRAP1, TRMT1, TRMT10C, TRMT11, TRMT112, TRMT2B, TRMT61B, TRMU, TRPM4, TRUB1, TSFM, TST, TTF2, TUBA1B, TUBB, TUFM, TWNK, TXN, TXNDC5, TXNRD2, U2SURP, UBAP2L, UBB, UBTF, UBXN4, UQCC2, UQCRB, UQCRC1, UQCRC2, UQCRFS1, UQCRQ, USP30, USP54, UTRN, VANGL1, VAPA, VAPB, VARS2, VASP, VAT1, VCL, VCP, VDAC1, VDAC2, VDAC3, VEZT, VIM, VPS13A, VPS13C, VPS13D, VPS51, VTI1B, VWA8, WARS2, WASHC2A, WASHC5, WDCP, WDR20, WDR70, WNK1, XRN1, YARS2, YES1, YIPF3, YME1L1, YWHAG, YWHAZ, ZBED1, ZC3HAV1, ZCCHC17, ZNF250, ZNF703, ZSWIM4, ZSWIM8, ZYX, ZZEF1
